Paper: PMC11045558
Gene lists read by software from the paper's tables and supplementary files (Rummagene). Names were converted to human gene symbols, whatever the organism studied; row order is not kept.

Column: CTM2-14-e1617-s001.docx-0-PeCy7
Genes (6): CCR4 CCR6 CD19 CD28 CD4 NCAM1

Column: CTM2-14-e1617-s001.docx-0-APC
Genes (5): B3GAT1 CD19 CD38 IL7R LILRB1
